Paper: PMC9462620
Gene lists read by software from the paper's tables and supplementary files (Rummagene). Names were converted to human gene symbols, whatever the organism studied; row order is not kept.

Column: 12967_2022_Article_3622.nxml--Gene_name
Caption: CSCC relative to normal skin tissues.When compared with normal skin tissues, a total of 11**5**  The eight proteins involved the mainly KEGG pathways which those may associated with the etiology of CSCC development in our proteomics resultsTNCFSCN1SERPINB1ACTN1RAB31COL3A1COL1A1CD36
Genes (9): CD36, TNC, OCA2, COL1A1, FSCN1, SERPINB1, RAB31, ACTN1, COL3A1

Column: 12967_2022_Article_3622.nxml--Protein
Genes (8): RAB31, SERPINB1, ACTN1, CD36, FSCN1, COL1A1, TNC, COL3A1
